Paper: PMC3616935
Source: Rummagene, which extracts columns of genes from supplementary tables. Genes are given as human symbols even where the study used another organism, and not in the table's order.

Column: 1471-2148-13-52-S1.pdf-0-gene
Caption: determination, and a functional classification of each protein (opsin, G protein, etc.) (Additional file **1**)  Additional file 1Supplementary tables. Contains three, multi-page supplementary tables, Tables S1, S2 and S3  Click here for file
Genes (39): ABCA4 AIPL1 ARR3 ASCL1 CNGA1 CNGA3 CNGB1 CNGB3 CRX GNAT1 GNAT2 GNB1 GNB3 GNB5 GNGT1 GNGT2 GPSM2 GRK1 GUCA1A GUCA1B GUCY2D GUCY2F LRAT NEUROD1 NR2E3 NR2F1 NRL OPN1SW OTX2 PDC PDE6A PDE6B PDE6C PDE6G PDE6H PIAS3 PRPH2 RBP1 RBP3

Column: 1471-2148-13-52-S1.pdf-1-gene; 1471-2148-13-52-S1.pdf-5-gene
Genes (18): RCVRN RDH12 RDH5 RDH8 RGR RGS9 RGS9BP RHO RLBP1 ROM1 RORA RORB RPE65 RXRG SAG SLC24A1 SLC24A2 THRB

Column: 1471-2148-13-52-S1.pdf-3-Gene_1
Genes (17): GNAT1 GNAT2 GNB1 GNB3 GNB5 GUCA1A GUCA1B GUCY2D GUCY2F PDC PDE6A PDE6B PDE6C PDE6G PDE6H RGS9 ROM1

Column: 1471-2148-13-52-S1.pdf-3-Gene_2
Genes (15): GNAT1 GNAT2 GNB1 GNB3 GNGT1 GNGT2 GUCY2D GUCY2F PDE6B PDE6C PDE6G PDE6H RGS9 RGS9BP ROM1

Column: 1471-2148-13-52-S1.pdf-6-gene
Genes (5): CNGB1 GRK1 PDE6B RGS9 SLC24A1
